Gene lists read by software from the paper's tables and supplementary files (Rummagene). Names were converted to human gene symbols, whatever the organism studied; row order is not kept.

Genes (1166): ATP6V1E2, TMEM196, CEP164, KLF1, ZMYM6, VIT, CYP1A1, MECR, HFE, DNAH8, ADGRB3, FAM13A, CDCP1, CALCR, NEBL, GLS2, EHMT1, MAN1A1, CALN1, ADGRG6, IQCF6, TIAM1, SALL3, TTLL7, MCPH1, REEP3, NFIB, IFNGR1, KCNJ12, SKAP1, SETBP1, SLC6A20, NLGN1, RP1L1, PPM1G, PURG, RAB15, STK24, NTM, ZMIZ2, GDF15, PATJ, DIS3L2, SULF2, GPLD1, HBEGF, PARD3, PTPRM, TNRC6C, RFT1, PSD4, PDE8B, VHL, TRAF3, PLEKHG4, TBX15, CTNNA2, CNTNAP2, DLG2, DSCAM, ADGRL2, KCNMB2, CGGBP1, MAP1B, GRID1, GRM8, DCP1A, GPR139, AFF3, CBLN4, CHFR, TBL2, TAL1, GLP1R, VIL1, SPARC, CRB1, CPS1, TPST2, ZBTB20, HGSNAT, UBE2U, FEZ2, KCTD8, SPI1, CDK5RAP3, HOOK2, ATG4B, SENP2, PRMT7, HS6ST3, APOL3, SH3RF3, NFIL3, RCOR1, GTF2IRD2B, TCEA2, ADAMTS2, ZNF385D, IGLON5, SAMHD1, MICALL1, VPS11, RGS17, RERE, HPS5, PARD3B, PTPN7, SSH2, PDZRN4, CCNE1, SP1, TRIM65, ALK, ROBO2, ANKRD10, S100PBP, DTNB, CDH9, KCNH5, CHORDC1, ANKDD1A, TAFA5, MAFB, SSBP3, ZNF839, CACUL1, PJA2, PIK3R3, GAL3ST4, PLD5, MTCH2, VWA2, CHMP3, LRFN2, RABGAP1L, NFU1, KAT8, SF3B1, TJP1, OLA1, CLDN11, UBE2D3, FUT8, RMC1, SDCCAG8, BEND7, ZBTB16, PLAGL2, LAMA3, IFT56, ZNF331, ASIC2, DUSP26, PDE1C, TMCO5A, DCSTAMP, MPPED2, DOCK4, HHIP, SH2B1, SMARCC1, CNOT1, KCNK3, SLC41A1, PDS5B, CSMD2, PCGF5, HSPA9, RPGRIP1L, RIT2, FLT3, BRINP1, MAP3K19, SOS2, APOE, AMIGO2, FOXP2, CREB3L1, PLD2, POMC, ZNF232, U2SURP, KCNJ6, MTA3, FZR1, AP1S1, CLVS1, RBBP6, VEGFA, UGGT2, TSNARE1, GALNTL6, YWHAZ, GABBR2, BCL2L13, IGHMBP2, RAP2A, CADM1, DUSP6, COMMD10, EPHA4, PRKCB, ZCCHC7, PIK3R1, TLCD3B, CEP120, VRK2, KDM4B, NXPH4, DIS3L, STMN4, GUCY1A2, WDR81, SCRIB, KLF14, HTR1F, PWP1, CMIP, MITF, NFIC, SOHLH2, TFDP2, INPP5A, BARX2, CERT1, RSU1, MACROD2, LOXL4, PWWP2B, CPSF6, PPCDC, GADD45G, NCAM1, C6orf62, MED27, TAOK1, GALNT13, HCK, DIDO1, PCGF3, OR2H1, ARHGEF28, MAST4, TMOD2, SORBS1, MUC5B, NPTX1, LUZP1, PITPNM2, PGPEP1, DNAH1, DPYD, INO80, ZC3H4, MEGF11, NCKAP5L, RND1, SMCO4, PNMA8A, COBLL1, NPY, ITGA11, TBCE, TTC12, ARHGAP27, RASA2, SSR3, ANAPC10, NRG1, ATP10B, NUDT3, VWC2, CRIP3, BPTF, CHD2, METAP1D, PITPNC1, MMD, VGLL4, WASHC4, EFR3A, RAD52, TEX10, ST6GALNAC5, OPTC, MAPK8IP3, ZPLD1, DCC, SLC22A3, MUC1, SCARB2, CACNB2, ANO10, CASZ1, ONECUT1, ELOVL3, EFR3B, TSR1, GPC1, DNAH2, HIVEP2, PPM1K, MYO18A, ABCG2, TAFA4, CACNA1C, RABEP1, CBX4, ULK4, SLC38A9, BDNF, FAM13B, LINGO2, CRB2, PEPD, CDKAL1, LONRF2, LYRM2, HEY2, VSTM2L, RTN4, UNC79, TMEM18, TAFA2, PIK3C3, USP3, NR4A2, EPHA7, ZNF101, TCF7L2, ERAP1, DNAJC27, UTP4, KCND3, DNAJC11, DAGLB, MAD2L1BP, CLDN18, TBC1D31, SCAMP1, EXOSC6, L1TD1, CAST, MAML1, NTRK2, TBL1XR1, KBTBD3, TLE4, TRIM8, RAPGEF3, SCN5A, GATA4, NLRC3, SLC25A44, UBR1, RGS12, HIP1, CDYL2, SRRM2, PREX1, HOMER2, RERGL, AGBL4, NOL4, DLG4, XXYLT1, LRMDA, DNAH10, TUSC3, CCSER1, PTPN2, MC4R, FBXO42, NT5E, FKBP5, GPR75-ASB3, MVK, MALRD1, DGLUCY, NFIA, CACNG2, ENSA, AGAP3, RYBP, MAML3, RFLNA, GNAI3, SEMA6D, RARB, GNRH2, CPNE3, TRPS1, NF1, SCFD2, GALNT16, STIMATE, ST3GAL2, DENND4A, CTBP2, LPP, RPS10-NUDT3, KCNIP4, PRRC2C, KIT, LRRC4, JHY, SHISAL2B, SLC10A7, GCNT2, SIGLEC9, DHODH, LYPD1, POM121, TRIM66, ELL, DAB2IP, FAF1, EDEM3, SNAI1, BANK1, PSMD3, LHX5, ANKRD28, PIKFYVE, IQSEC1, KLHL20, WNK1, ZNF518B, SLC39A8, PPP1R3A, GNGT1, ZMIZ1, PRMT2, FGFR4, HSD17B12, PEMT, CCDC178, HIF1AN, MACF1, POU6F2, PACS1, IGF2BP2, SPATS2L, HNF4G, EXT1, NUP210, ACE, TMC5, PRDX5, ZFPM2, UBE3B, GALNT10, DIAPH3, LINGO1, ANTXR2, ABCD2, BAIAP2, ANKS1B, ACVR2B, PRKN, NPAS2, KLHL32, ENO4, CSDE1, JUND, PDE3A, NOS3, ADK, GPR151, ADCY9, PITX2, CELA2B, OLFM1, AXIN1, PTPRG, CWH43, RAB27B, ARAP1, CYP17A1, LRIG1, SYT3, COL16A1, DPH6, HBZ, IGF1R, ASXL3, ARHGEF7, TEX46, MLLT11, FOXP1, ELAVL4, RBM6, FHIP2B, SIPA1L1, ENAH, RLF, CARM1, FARS2, TBC1D10B, NBEA, SPATA18, NLRP1, MTSS2, HOMEZ, ZNF14, METTL3, UBXN7, REC114, PCDH8, PPP6R3, JAZF1, RESP18, CPA6, FAM47E-STBD1, ENTREP2, NUDCD3, KIF26A, TEAD3, PRAG1, GSAP, MON2, CCK, ZBTB35, SLC8A1, MTOR, DAG1, RAB11FIP3, SRSF9, MARCHF1, PDXDC1, MIGA1, OPRM1, CDC25C, DNALI1, EFEMP1, SMG6, ITIH3, CCDC182, PHF21A, OPCML, SLC4A10, CSMD1, GRIA1, NHEJ1, ZNF184, NRXN1, KDM2B, BLTP3A, CYP8B1, DAAM1, APC, SEMA4D, EEF1A2, CCDC171, GIPR, ATG7, CRIPT, TNKS, LEO1, HMGB4, TP53, MSI2, KANSL1, CHST8, TTLL11, ZNF280D, SLC2A2, PCCB, MAP3K7CL, CLIP1, LRRC1, TREM2, ABCG4, CPEB4, HS3ST4, ZSWIM6, HMGA2, BNC2, ACACA, MON1A, ITGAL, IFI44L, SLC7A5, NPAS3, GTF3A, WDR55, ZG16, CRIM1, TMEM184B, BCL9, LIMD1, PRSS55, PDE4D, SLC9A9, PPARG, VRK1, CDH22, SPTBN5, IQGAP3, ZFP64, GEM, SNX8, TRAP1, ASCL2, LMO7, UPK3B, STON1-GTF2A1L, CDH20, UHRF1, LGR4, DCAF7, GRP, ZDHHC21, SCN2A, ACHE, CPNE4, INPP4B, CDC6, RABEPK, SREBF1, POU6F1, EPB41L1, OR4S1, ANKS1A, OTUD7A, DENND1A, PIK3C2G, TIMM17A, CCDC57, YTHDC2, CDH7, ERC2, WDR76, CHD6, MDGA2, BAK1, ABHD17C, KIAA0408, PHAF1, CAMTA1, SOX5, PIGK, SPHKAP, GPC6, BMPR1B, UHMK1, SMYD4, BCL11B, ADARB1, IP6K3, COL7A1, RBPJ, RELN, FAM110C, SOBP, LEPR, TNNI3K, GTF2I, ENPP3, CACNG3, RCAN2, CRTC1, RPS6KC1, NEK6, KCNQ1, PHF2, PLCB1, PAK5, ARPP21, SPOCK1, LARS2, CYBRD1, RSRC1, DGKB, ERBB4, GALNT9, MAU2, E2F3, ALCAM, EFNA1, HEYL, PTCD1, PCDH7, CADM2, TLE1, CCKAR, ZDHHC8, COPG1, SMIM43, DCAF4, SPOCD1, EDNRB, FBXL17, PIGH, ALPK1, HRC, ZZEF1, PAPPA, PKHD1, DPY19L1, RAB21, ADH1B, SYMPK, PACSIN1, LRRC56, SYT4, PTK2B, DCTN2, C11orf97, PCSK1, MGA, BABAM2, UBQLN4, CACHD1, KBTBD8, AP3B1, RHBDD1, EIF2B5, UBE2W, CSTPP1, NSFL1C, BTBD9, LCORL, CPNE7, FAM219A, SRCAP, GNB1, FCSK, P4HTM, SLC25A37, GRIN3A, STOML1, BCL3, AKT3, RPH3A, AFF1, NCKAP5, MLIP, KIAA0586, TM6SF1, FAM114A2, MSRA, JADE2, RBFOX1, AKAP6, KRT37, LMNA, POM121C, POR, BCL2L11, PRORP, HIVEP1, BCL7A, MED13L, MMP24OS, NATD1, CHID1, ADCY3, RORA, SPATC1, DLK1, EXD3, FRS3, TAOK2, MAP2K5, EPB41L4B, RNF144B, EBF3, GBE1, RILPL2, DGKI, SUGP2, ATP6V0A2, UNCX, DLG1, ABTB3, UBASH3B, MCTP1, ZNF133, XKR4, ABHD17A, EML2, LRRC55, SOX6, PHACTR1, COP1, DNAJC5, FGFR1, IFT57, PXK, KCTD15, LRP4, PIGG, FTO, PRKAG1, C19orf73, ZKSCAN7, MAP4, RPS6KA5, MARK3, TOPAZ1, MEX3A, TOX3, TEX29, MAST3, SLAIN1, NFAT5, GNAQ, PRPH2, SLC24A1, TTC19, TMEM106B, ZNF800, MARK4, L3MBTL3, VPS13C, GPN3, TUFM, ZBTB7A, BCL2, PTPRD, SH3GL1, SCG3, SGCZ, UPF1, BRWD1, MAGI2, PDILT, DPF3, HYAL3, KLHL29, PRDM2, MAP4K4, SLIT2, MYH15, FAM171A1, EFEMP2, PSMC6, NAV1, EFNA5, PKNOX1, POC5, GFRAL, TNIK, DYRK1A, SIM1, BACE2, ARHGAP15, CBLN1, CWC22, CCDC91, COMT, CCDC61, SOCS5, PRUNE2, LARGE1, AK5, TPD52L2, SEC16B, ZBTB7C, ACTR1B, KSR2, TNRC6A, TNRC6B, CD47, SSBP2, PLPPR1, RALYL, PANK4, DDC, HMGB1, SPP1, SHISA4, CCDC68, IKZF4, DGKG, PRSS12, HMGA1, SDK1, B3GNT4, GRM3, TNC, LMX1B, SPTB, SYT16, GIPC2, PHC2, ROBO1, GABBR1, SP4, EBF1, PTPRK, INO80E, USP49, CNOT12, CAMKK2, CWC27, JAKMIP3, PTGFR, TFAP2B, DAB1, SKOR2, PHTF2, HLX, TCERG1L, TCF20, ZNF169, FEZF1, R3HCC1L, FBXL18, PSMD13, PCYT1A, ARHGEF26, NCOR2, SAE1, DHX36, FGF5, PPP1CB, PLCH2, SLC15A5, NAA40, TBXT, CHRNE, RBMS3, PSIP1, NUDT21, MRPS14, PLPP3, NBEAL1, CCDC39, NTNG1, ANKRD26, KLHDC8B, LRRC45, SKAP2, GABPB2, AGAP1, NPLOC4, CCND1, ARHGEF1, ZFHX3, RUSF1, GOLGA2, ETS2, CACNA1D, SEPSECS, NCAN, TUT7, HIVEP3, PTPRT, SLCO3A1, ELP3, GABRB3, ANKRD12, KLF7, PAX5, NRDC, IQCK, CPNE8, MIPEP, KCNN3, MRAS, HCAR1, CRTAC1, RALGAPB, SHANK2, EIF4G1, SF3A2, DPY19L3, RPTOR, ADAMTS6, CENPL, SLC30A3, RANBP17, CNTNAP4, ARL15, NBAS, RIC8B, P2RX4, SLIT3, LYRM4, MAD1L1, KCNB2, PPARA, UBE3D, PPP3CA, TENM3, ADCY5, BBX, NEGR1, SLC25A22, ELAPOR1, UBE2R2, TBKBP1, SYT14, NBR1, GNAO1, SIX3, ARL13B, LSAMP, POLK, NCOA1, SNX19, HEG1, CSNK1G2, HCN4, ZNF502, CUX2, PSMA5, SUPT3H, PRICKLE1, NCR3LG1, CD151, CCDC3, GRB14, PKD1L3, TRPM3, RAB27A, MTIF3, CDK11B, UNC5C, GRID2, TENM2, PRR13, B4GALNT4, LTO1, LDB2, RBM25, KLHL3, YWHAB, GAB2, LYZL4, PRKAR2A, TRIP12, CCDC62, MEF2C, ETV5, CAPRIN2, C12orf42, NCOA2, LRP1B, IL27, SCUBE3, MLN, EIF5B, ADCY6, EVI5, ITPKA, SLC14A2, LUC7L, TRIM35, CADPS, DOCK3, MYO19, BTRC, LMOD1, LRP1, NCOA6, NKAIN2, ZNF652, CHADL, PPL, AUTS2, ADCY2, TSGA13, KCNH2, KCNMA1, ATP5F1E, BLK, PLCL1, ANKRD6, MDFIC, KLHL24, TNFAIP1, ANK3, PLXNB2, NECTIN2, PLEKHA5, SLC22A12, FBXO21, PRIMA1, ENTPD6, BCL11A, AGBL2, HRH1, MAST2, ANAPC4, ERICH3, ZCCHC8, NRXN3, BMAL1, PRMT6, PAX2, MLLT10, ALDH1L2, CENPO, FIBCD1, PRPF38B, RILPL1, HCRTR2, XKR6, ACAP2, DEPDC5, PAM, RCVRN, PTPRN2, CFAP251, TNFRSF14, KLF3, CNNM2, SMIM21, CRACR2B, APOC1, CDH13, GSK3B, KCNQ5, BRAP, CAMKMT, OLFML2A, ANKLE2, SPEG, SNX4, DICER1, SETD5, ASCC3, NTHL1, MST1R, KCNH6, GLYR1, FAIM2, LRRC27, FIGN, ZNF536, KLHL40, MYT1L, RTN4RL1, CADPS2, COL21A1, TRIP11, FSHB, ZWILCH, PLEKHA7, MYBPC3, RIMS4, RBMS1, OLFM4, MAP1A, GPR12, ZBTB7B, FHIT, PDE4B, TKTL2, MYO1E, NT5C2, HACD2, PRKG1, DNMT3A, DYNC1I2, USP53, ATP2B4, FBXW8, TFAP2D, C1orf105, VAV3, BBC3
Column: 42003_2026_10724_MOESM4_ESM.xlsx-Supplementary_Data_1-Unnamed_4

Genes (5): C3, C2, AP1S2, C5, C4A
Column: 42003_2026_10724_MOESM4_ESM.xlsx-Supplementary_Data_14-Unnamed_1; 42003_2026_10724_MOESM5_ESM.xlsx-Fig6_Protein_BMI_Interact-Unnamed_1

Genes (5): C3, C4A, C2, C5, WNK3
Column: 42003_2026_10724_MOESM4_ESM.xlsx-Supplementary_Data_17-Unnamed_1

Paper: PMC13771133
